Paper: PMC10985407
Source: Rummagene, which extracts columns of genes from supplementary tables. Genes are given as human symbols even where the study used another organism, and not in the table's order.

Column: MGG3-12-e2425.nxml-TABLE_1-Gene; MGG3-12-e2425.nxml-TABLE_1-HUGO_HGNC_approved_gene_symbols
Genes (9): SLC22A5, MLC1, GALC, MMACHC, PKHD1, CAPN3, ATP7B, UNC13D, PAH
